Source: Rummagene, which extracts columns of genes from supplementary tables. Genes are given as human symbols even where the study used another organism, and not in the table's order.

Genes (9): EGFR, FGR, FYN, HCK, IGF1R, INSR, LCK, LYN, SRC
Column: ijms-22-12629.nxml--Serine_Threonine_Kinases
Caption: nM, respectively. There was over 150-fold selectivity against non-related tyrosine kinases or serine/threonine kinases (**Table 1**)  Kinase inhibition profile of ABT-123KinaseSRCIGFRINSRLCKEGFRHCKcMETLYNFYNFGR

Paper: PMC8657489
